Paper: PMC13769134
Gene lists read by software from the paper's tables and supplementary files (Rummagene). Names were converted to human gene symbols, whatever the organism studied; row order is not kept.

Column: v1.xml-Table_10-Items
Genes (9): ESR1, CLU, BAX, FSHR, CAT, SOD1, GPX3, GPX1, TJP1
